Paper: PMC3080837
Gene lists read by software from the paper's tables and supplementary files (Rummagene). Names were converted to human gene symbols, whatever the organism studied; row order is not kept.

Column: 1471-2466-11-17-S4.XLS-All_Subjects-Unnamed_2
Caption: (including IL17RB), of which 16 map to unique HUGO gene identifiers (see Additional File **4**)  Additional File 4Genes included in Lasso model for all subjects  Click here for file
Genes (16): ASB9, CCDC9B, DIP2A, ENPP5, EXOSC6, H2AC15, H2AJ, H6PD, IL17RB, LAMP1, MYOM2, NDRG4, PAIP1, PVALB, RFC3, RNASET2

Column: 1471-2466-11-17-S3.XLS-Sheet1-Unnamed_1
Caption: gene expression and total serum IgE by repeating the analysis for males (n = 1**3**)  Additional File 3Top 50 genes whose expression is correlated with total serum IgE in females  Click here for file
Genes (50): ACACB, ANAPC4, ANXA1, BCAM, CBFA2T2, CLCN6, COX18, CXCL10, CYP2E1, ENPP5, F2R, FAM178B, FBXO6, FGD3, FNDC3A, GABBR1, GAS1, GPD1L, GTSF1, GZMA, IFIT1, IFIT3, ITGB1BP2, JAG2, KIAA0930, LAMP1, LRRC14, LYG1, MEOX1, MRPL15, MXRA7, OR51G1, OVGP1, PDZD4, PHPT1, PLPP5, PRSS23, RNASET2, RNF207, RTP4, SLC23A3, STK36, TEX261, TNFAIP3, TRABD, TSPAN2, TTC16, WDR97, ZDHHC11, ZNF532

Column: 1471-2466-11-17-S1.XLS-All_Subjects-Unnamed_1
Caption: between transcript abundance and total serum IgE was identified for a single gene, interleukin **1**  Additional File 1Top 50 genes whose expression is correlated with total serum IgE in all subjects  Click here for file
Genes (50): ARMC12, ASB9, BANK1, BNIPL, C9orf43, CCPG1, CDK14, CDS1, COIL, CTDSPL, CYB5R1, DIP2A, ENPP5, FNDC3A, FUT7, GABBR1, GATAD1, H2AJ, H6PD, HCN3, HYAL1, IL17RB, ITGB1BP2, LAMP1, LMO7, LYG1, MAGOHB, MEIS1, MEOX1, MTHFD2L, NASP, NDRG4, PHPT1, PTPN1, PTPRK, PTX3, PVALB, RBBP9, RDH16, RFC3, RNASET2, SCNN1A, SH3BGRL2, SLC23A3, SLC6A16, SPAG9, SUGCT, UPB1, ZNF532, ZNF541

Column: 1471-2466-11-17-S5.XLS-Sheet1-Unnamed_2
Caption: Next we evaluated whether an alternate multi-gene modeling approach utilizing **5**  Additional File 5Genes included in Lasso model for males. Additional File 3a:  Click here for file
Genes (26): ALG8, ANP32B, ASB9, CENPP, EID1, FAM216A, GATAD1, GCAT, H2AJ, H6PD, HSPA1B, HYAL1, IL17RB, JHY, KMT5B, MEAK7, MPPED2, MRPS10, NEK4, NQO2, PAIP1, PVALB, RAB30, RPS4Y1, SLC7A8, TFCP2

Column: 1471-2466-11-17-S2.XLS-Sheet1-Unnamed_1
Caption: that the correlation between IL17RB and total serum IgE was restricted to males only (r**2**)  Additional File 2Top 50 genes whose expression is correlated with total serum IgE in males  Click here for file
Genes (51): ADAMTS1, ALG8, ASB9, BTBD6, BTN3A3, CD84, CDNF, CDYL, CENPP, COIL, CTDSPL, EID1, FAM216A, FBXO15, FNDC3A, FUT7, GATAD1, GPATCH2, GPRASP2, H2AJ, H2BC21, H6PD, HMHB1, HYAL1, IL17RB, KCNRG, KMT5B, LDLRAD3, LMO7, MAGOHB, MEIS1, MMACHC, MTHFD2L, NIBAN1, PMEPA1, PSTK, PTGDR2, PTPRK, PVALB, RAB30, RBBP9, REPS1, SCNN1A, SLC6A16, SNTB2, SPAG9, ST3GAL3, SUGCT, TFCP2, TPST1, ZNF285
